Paper: PMC8323949 (part 8 of 9)
Gene lists read by software from the paper's tables and supplementary files (Rummagene). Names were converted to human gene symbols, whatever the organism studied; row order is not kept.

Column: pcbi.1009228.s007.xlsx-HNSCC_ALL_exceptLN-X13; pcbi.1009228.s007.xlsx-X13-Unnamed_0
Genes (353): LAX1, MXD1, TXNDC11, HLA-DPB1, RABGAP1L, LYZ, LY75, FKBP2, TAGAP, YPEL5, KBTBD8, IL2RG, TVP23A, CYTIP, CFP, PIK3CG, LRRK1, IRF4, RNF144B, RAB30, CD74, SPCS3, HLA-DMB, FCHSD2, ISCU, HCLS1, HLA-DRA, DAPK1, STX11, DUSP5, SMAP2, RAPGEF1, CD40, SLC41A2, LILRA5, ANXA6, HLA-DQA2, JAK3, TREML1, ANKRD33B, MOB1B, FGD2, LGALS2, GPR65, IFI30, BCL2L11, PRKCB, CCR7, LSP1, HLA-DQB1, RAB11FIP1, CXCR4, TRIB1, POU2AF1, ORAI2, JMY, SELPLG, IL16, EVI2B, HLA-DMA, RASSF6, PLXNC1, FLT3, CD84, TNFRSF11B, TSC22D3, LYN, MILR1, TPD52, NCF4, ADA2, TENT5C, ADAM19, RELB, IRAG2, RHOF, PTK2B, ADGRG5, RCSD1, ST8SIA4, SIGLEC14, GLRX, CLIC2, SEC14L1, GYPC, SASH3, PDE4B, H3-5, STK4, LGALS9, NUAK2, FCER1G, RASSF2, UCP2, SEC11C, SCIMP, AICDA, PIM2, CLDN11, PDK1, SIK1, PUS10, IDO1, SPATS2, WDFY4, CSF2RA, EDEM1, RNASE6, CYTH4, ARHGAP25, BASP1, FNBP1, DOK3, JCHAIN, G0S2, PLPP5, ST6GAL1, MS4A1, TXNDC15, ANKRD44, SLAMF1, LST1, PLCG2, ALOX5, CPEB4, MEI1, NCKAP1L, IGFLR1, SEPTIN6, QPRT, FFAR2, CPNE5, FCRL5, EBI3, CYRIA, SP140, HLA-DRB5, CCDC69, UBD, SEC24A, KIF2A, CADM1, KLHL6, PELI1, PTPN1, SIGLEC10, SDF2L1, CCDC88A, STAP1, ACHE, HLA-DOB, HVCN1, IKZF1, SAMSN1, TMEM39A, HCK, EIF2AK3, SLC7A7, TNFAIP2, NCF1, SPIB, CTSH, HLA-DQB2, CD19, IRF8, GPSM3, TAMALIN, GCSAM, MYDGF, RASSF4, SYNGR2, CCDC167, GRK3, CD38, ICAM3, GNG7, FCGR2B, SNX20, TOR3A, ARHGAP45, PALM2AKAP2, AIF1, FKBP11, ANTXR2, BMP2K, NUGGC, GRB2, N4BP2L1, ELMO1, RGS1, CD79A, STRIP2, TBXAS1, PARVG, ST3GAL6, ITGAX, CELF2, ISG20, POU2F2, KCNN3, DNAAF1, CYBA, BLNK, MCOLN2, APOBEC3D, ADAM28, NCOA3, DENND4A, GAB1, ARRB2, SLAMF7, IL10RA, UBE2J1, DOCK10, C16orf54, CD80, HSH2D, GPR183, P2RY8, BTLA, CCL22, APOBEC3H, BTK, SSR4, KLF6, BCL2A1, VOPP1, MEF2C, NR4A3, LTB, LILRB1, ENPP4, FCRL1, ELL2, STK17B, DOCK8, ZBTB10, RHOH, RBM6, CAMK1D, ADORA2A, FBXW7, CD55, LAT2, S1PR1, CD79B, IGLL1, ATP8A1, TXNDC5, RAB8B, MARCKSL1, KLF2, TRAF1, CCL17, BIRC3, TNFRSF17, WTAP, MS4A6A, CFLAR, IL15, PECAM1, PAN3, FMNL1, CD83, SRGN, NCCRP1, GMFG, IL4I1, DAPP1, SLC17A9, ZBP1, RNF122, TP53INP1, TLR10, ZNF215, LAMP3, VPREB3, HLA-DOA, CD37, CSF2RB, CD69, RGS2, DNAJB9, TMEM176A, SYK, ARHGAP22, CYBB, CCL19, TBC1D9, LCP1, IGSF6, TBCEL, RUBCN, EAF2, PDCD1LG2, XBP1, PLAC8, SEL1L, BANK1, MYO1G, SELL, DERL3, HERPUD1, RASGRP3, CD274, SH3KBP1, SERPINB9, LAPTM5, INSR, PNOC, PIK3AP1, CD53, FCGR2A, TYROBP, CIITA, ANKRD28, HLA-DPA1, PRDM1, CD27, SEL1L3, FCRLA, ETV6, ST3GAL5, JUND, HLA-DRB1, THEMIS2, PPM1K, PTPRC, SPAG4, IGLL5, ACOXL, ICAM2, TASL, PIK3R5, KYNU, CD1E, CD86, MERTK, SELENOK, ITGA4, PLEK, HLA-DQA1, MNDA, PREX1, VSIR, GLIPR1L2, LY9, CTSS, DNAJB14, CD200, ERN1, DOCK2, MZB1

Column: pcbi.1009228.s007.xlsx-HNSCC_ALL_exceptLN-X16; pcbi.1009228.s007.xlsx-X16-Unnamed_0
Genes (450): SDCBP, FCER1A, FDX1, HDC, STAP1, DAPK1, PIK3CG, RSAD2, TSC22D3, TEC, AP1S2, CLEC12A, BIN2, STK17B, CD9, ELF1, DUSP10, GFRA3, FAR2, RAC2, TSPAN32, CREM, KLF6, M6PR, SUSD1, C3AR1, ADRB2, HPGD, TAOK3, RIN3, CDC42EP3, ATP8B4, SMIM1, MS4A2, SWAP70, AKAP12, SLC26A2, TRAF3IP3, LPCAT2, LEO1, SIGLEC14, DOK3, ZNF331, GPR34, CCL4, RAB37, NDST2, ITGA9, SH3TC1, TSC22D2, SLC45A3, ADCYAP1, ARHGAP25, FER, CHKA, NDFIP2, NCF1, MAOB, FES, COL13A1, GPR65, GMFG, NCKAP1L, KIT, TRPV2, PRG2, ITM2A, MYO15B, PPP1R15B, MSRA, CTSD, CCL4L1, HS6ST1, LCN10, LPXN, GNA15, STAB1, PROS1, AQP10, HLA-E, MIIP, LAX1, REL, DLC1, ITGAM, SFXN3, CTSW, STXBP6, CD52, ATP1A4, SLC24A3, SCN7A, CD44, TIE1, RAB27B, SYTL3, TMEM154, CD33, CLU, GATA2, CTNNBL1, AQP8, B4GALT5, HCST, FCER1G, EMID1, RASGRP4, DOCK11, CD63, TMEM176B, IL18R1, ARMH1, ST3GAL4, ABCC4, RASSF5, ICAM1, FOSB, RD3, HAVCR2, SKAP1, TMEM44, ANKRD28, ATP6V0A2, STX11, CTTNBP2, CATSPER1, RAB33A, TBXAS1, CD84, PHTF1, PTGER2, UNC13D, DDAH2, VEGFA, ENPP3, BTK, AKAP5, GNPTAB, ITM2C, CLCN3, GRAP2, NR4A3, ACOT7, IL18RAP, LAT, IL9R, CSF2RB, SLC43A3, NTRK1, IFITM2, TPSG1, TMEM176A, STK4, DENND4A, FMNL3, ADAM8, ITGAX, CD48, ANXA1, LMNA, TTI1, AHR, CD300LF, HIPK1, EMILIN2, IFITM10, ABCA1, KIF13B, P2RX1, TPST2, TNIK, SMYD3, CD300A, BATF, TPP1, PHF20, ACER3, NFKBIA, PLCG2, CD82, RET, ACSL4, SH3BGRL3, BMP2K, NCOA4, DTNBP1, CCDC141, NFKBIZ, CYTH4, LTC4S, QPCT, OSM, TMOD1, SAMSN1, CD22, S100A4, RGS2, EDEM2, IL33R, ALOX5, CBFA2T3, ELMO1, ST8SIA6, RGS10, ASIC3, BEGAIN, VAV1, CERKL, CKLF, SLC18A2, CMTM6, PRKX, DOCK10, SVOPL, SPATA13, GMPR, INPP5D, ARHGEF6, KRT1, PLAT, LRMDA, CAVIN2, FMNL1, HPGDS, TMEM233, RHBDD2, TENT5A, RAB44, LAPTM5, FCGR2A, DRD2, CNRIP1, FOXP1, SIGLEC12, LAPTM4A, HEY1, HK2, SLC27A2, SVIP, MADD, CELF2, RASGEF1B, TESPA1, CLIC1, SKIL, RHOH, GRK2, CD83, ARHGDIB, IL5RA, ALOX5AP, OTULINL, EPB41L1, NCF4, CLNK, DHRS9, PALM2AKAP2, LCP1, CRLF2, KDM6B, ARHGAP31, KCNH2, SIGLEC6, SOCS1, NEK6, BTN2A2, CDK15, SYAP1, PTGS1, AMHR2, EMP3, MITF, ATP2A3, SMIM3, BHLHE40, C1orf162, NR4A1, PRKCB, TAL1, ZEB2, CD274, APOBR, LIF, PDE7B, DYNLT5, MAPRE1, ALAS1, OSTF1, TBC1D14, SYTL2, GPSM3, ADAMTS7, LRRC70, VIM, BIRC3, UBA7, GPD1L, TPSAB1, MPP1, CHN2, ESYT1, ANKRD44, TPSB2, WNK3, CTSG, TIMP1, ID2, PROM1, PROCR, RASSF2, CMA1, SLC2A3, SSR4, RGS1, NSMCE1, SLC39A11, ARRB1, PPP1R15A, CD300C, RENBP, MBOAT7, GLUL, CPA3, MCTP1, GALNT6, ARHGAP15, TMEM255B, CSF1, LAIR1, KDM8, PIP4K2A, CD69, KLRG1, FBP1, SGK1, MYADM, DUSP6, PLAUR, BCL2A1, PTGS2, NFKBID, CYP4F22, MCTP2, ASAH1, PTPN6, GCSAML, PAG1, PADI2, TSEN54, NFATC1, TMEM273, TNFAIP3, MARCHF3, APOC2, AKAP13, KIAA1549, KLHL6, NHSL3, CD4, CCL4L2, PPM1H, ACVR1B, CD200R1, MACIR, TSC22D1, CPEB4, IGFLR1, ADORA3, PDE2A, PLIN2, SLC4A2, LGALS9, UTS2, CALB2, ITGA2B, ADPRH, CPM, SARAF, AREG, NTM, IL2RG, SIGLEC8, EGR3, FERMT3, ZNF597, VWA5A, RHEX, TCN2, ALS2, SH3KBP1, PAK1, DNAJB14, CD53, C16orf54, CD37, GPR183, RPS6KA5, CADPS, CNST, SRGN, IKZF3, GAPT, PLEK, LYN, PARP4, FHOD1, TM6SF1, TPSD1, ARHGAP18, PIM2, CAPG, TYROBP, ADAM12, ABCC1, ELL2, PIK3R6, RGS13, FXYD5, DOCK2, TLDC2, PHACTR1, LAT2, DOK1, ARHGEF40, RNF130, ATG9B, MLPH, PDE4A, AP1S3, VPS37B, NBAS, IDS, SELENOK, EFHC2, CHST12, LCP2, IRAK3, PARVG, P2RY14, GAB3, ASRGL1, PTPN7, NR4A2, CYSLTR1, GALC, ALDH1A1, ADGRE2, GATA1, HS3ST1, SLC11A2

Column: pcbi.1009228.s007.xlsx-HNSCC_ALL_exceptLN-X17; pcbi.1009228.s007.xlsx-X17-Unnamed_0
Genes (362): TUBA1A, SGCD, KCTD12, MYO18B, RACK1, EGLN3, SCARA5, TLN2, RPS4Y1, FAM110B, COL6A2, FRMD3, CCDC80, FAXDC2, VIM, DLK1, TIMP3, ZFAND5, CHRNB1, TIMP1, ZBTB16, SELENOP, GPX3, TMEM47, FOXO3, GFPT2, RPS4X, ALPK3, RPS15A, RNASE4, GPC3, NEB, ARHGAP6, MTERF4, ANGPTL2, PROX1, SRPX2, CRYAB, RPS5, MYF6, CD82, RAPSN, RPS17, STS, OXER1, SRRM2, PPP1R9A, GPRASP1, RPL3, TRIM55, ITGA7, RPS13, TOGARAM2, ENPP5, ALDH1A2, FMNL3, IGFBP5, ANK1, JUNB, TBX15, MEDAG, RPL36A, CELF2, LRRN1, MEST, COL6A1, SOD2, IER2, RPL11, ADAMTS10, CLCF1, PEG3, TMT1B, RPL28, ANTXR1, HSPA1B, NFIC, DLG5, SMIM3, SCN7A, FAT4, RCAN2, PDLIM3, OLFML3, PKD1, TSC22D1, OLFML2B, SERPINF1, C1S, SLC25A6, CFHR1, MAP1A, NFIA, RPL22, FOSB, H2AX, CHI3L1, ZBTB20, ENPP4, PON2, CFH, KCNT1, MMP2, GLIS3, MT2A, NNMT, COX7A1, RPL17, ZFP36L1, TCEA3, BRD2, JSRP1, TCF4, CADM3, PLEKHA6, EDN3, TNFAIP2, DPYSL2, MAT2A, CLIC4, FBXO32, SQSTM1, CALCR, LGI2, RPL30, MICAL1, COLEC12, CST3, CHRD, RPS24, NCAM1, PPARGC1A, SIX1, RPL10, CORO6, SLC29A1, NR4A1, MUSK, GPM6B, NTN4, CCN2, CDKN1A, TMX4, SOCS3, CRISPLD2, WTAP, PTPRU, C4B, ABLIM1, TRDN, DENND2B, CLIC6, LRP1, RPL35A, LMF1, IP6K3, GLUL, RPL14, RPS27A, PTH1R, RPL37A, PDE10A, P2RX6, PLPP7, MT1E, NCKAP5L, TUBB4B, MSC, MKNK2, DAG1, SLC47A1, RPS9, PTPRG, NUPR1, PLOD1, COL1A2, EEF2, CIRBP, FKBP5, GFRA1, ABLIM3, RHOB, SARDH, FLNC, TNS2, RPL10A, PTGDS, CA3, ROBO3, NPTX2, UBA52, APOE, GREM1, RGL3, MXRA8, MT1M, PNRC1, EYA4, TGFBR3, HEYL, PDK4, ACSM5, RPSA2, CXCL1, SNED1, GGT5, TCIM, PAX7, RPS23, PRUNE2, RPL29, ZNF385D, IFITM3, GADD45B, SERPINA3, ANKRD10, MLXIPL, LAMB2, RPL26, RYR3, BMP4, ADAMTS14, RPL32, RPS8, BEST1, ARC, PXDN, APP, RPS12, SPARCL1, HEY1, RPSA, TPT1, ABCA8, SPTBN1, C1R, EGR1, RPL12, TPD52L1, COL3A1, CRTAC1, CD63, ECM2, NACA, PLXDC2, BTF3, SLC10A1, FN1, IQCN, C11orf96, DGKD, SCG2, HTRA3, CYRIA, HSD17B11, RASD1, RPL24, TFPI, BTG2, CNN3, ANXA5, FOS, CHST7, KLHL41, RASSF4, DOCK9, CYBRD1, MXRA5, RPL13A, YBX3, ASB5, LPAR1, LAMA2, CDC42EP4, MAL, CHRDL2, SH3BP5, PID1, ALDH1A3, MT1X, ABI3BP, FHL1, IGDCC4, GATM, CHRNA1, ADAMTS5, IFITM2, GAS1, JPH2, RPS3A, NFKBIZ, SERPING1, BCL6, LSP1, FGL2, CDKN1C, RPL9, FGFR4, APOC1, JUN, SAT1, FITM1, PCSK1, TPCN1, TUBB2B, C4A, ALDH1A1, EDNRB, RPS28, ANGPTL4, SOX11, CECR2, DIO2, ABCA6, RBMS3, RARRES2, FXYD1, RPLP2, MT1A, ID3, MUSTN1, FBN1, RRAD, RPL7A, ATOH8, OTOF, CCL2, NPPC, IER3, DES, PPP1R15A, TNS3, RPL13, SERTAD1, MYF5, CSF3, ID1, SLC19A2, MEGF10, CEBPD, VIT, PMP22, ELL2, SBDS, ZFP36, CDH15, BEST3, CCN1, CADM2, ZFHX4, HAAO, RPS10, HSPG2, RAI2, C2, TMEM108, RPL18, RTN2, SPARC, PKNOX2, SGCA, CLU

Column: pcbi.1009228.s007.xlsx-HNSCC_ALL_exceptLN-X18; pcbi.1009228.s007.xlsx-X18-Unnamed_0
Genes (662): KLF5, CD46, FAM3D, CTNND1, SPR, MUC7, KRT23, CUTA, LRATD1, PODXL2, ADGRG7, MUC1, DPM3, ITPKC, GNMT, RAB11FIP1, CXCL3, PTH2R, FGGY, SSR4, CD59, TSPAN13, SFT2D1, SYNJ2, SLC39A11, CIMAP1B, CLIC6, TMX4, DTNB, TLR1, ARRDC3, NKX2-3, ENPP3, TSPAN1, TSPAN12, RANBP17, SVIP, RRAGD, EFNA5, ODAM, OCEL1, NOXA1, PPARGC1A, SMDT1, PAX9, KLK12, BSCL2, TECR, SLC13A2, LYZ, NUCB2, MAGI1, TSPAN3, TSPAN15, GALNT4, VWA5A, RCBTB2, TNFSF10, TSPAN8, ARF4, ATP2C2, SYNE4, PRRG2, MUC16, CD63, SGMS2, CHMP2A, SNTB1, CALML5, REEP5, GALNT12, HLA-DMA, BEX4, HSD17B2, TLR5, KRT18, PITX1, OS9, QSOX1, SLC34A2, DMD, GOLGA4, LNX1, CD151, DDR1, FAM177B, KRT7, MTA1, SPDEF, MIA, ENTPD8, MEIS1, PLEKHA6, EYA2, PLS1, TRPM4, PLIN5, RIC3, TSTD1, CLDN23, DNASE2B, CRACR2B, CREB3L1, CHRM1, MAML3, ADAM28, DNAJC12, CCDC160, CLDN10, STC1, MUC4, KRT80, SOSTDC1, PIGH, S100P, PRR15L, SMIM14, NXPE2, SELENBP1, FHIT, GLRB, SLC12A2, SLC35A1, SPINT2, NEU1, PRR4, TMED10, PKP2, SLC40A1, AQP5, SLC44A3, C5orf46, TRPV4, SYT7, TMBIM6, TMEM63A, FAM221A, FAM107A, TMEM61, DTX4, CEACAM1, PALMD, IRX3, TCN1, CXCL5, TMC5, LPAR6, FOLH1, NAALADL2, FUCA1, LIMCH1, ELF5, SCNN1A, CLDN4, C6orf58, ANG, KCNMA1, TM9SF2, ETV1, SPINT1, DEGS2, MYO5B, SOX9, ARHGEF28, SAA2, SERPINA3, TCIM, CCDC15, PIK3AP1, AP1M2, ATP2A3, TJP3, ENTPD6, NPY1R, FAM3B, P4HB, VTCN1, C11orf52, SHROOM3, MEIS2, SLC9D1, GPT, SNURF, CFB, DHCR24, TMED3, HID1, ARHGEF38, ECHDC2, KLK11, NSUN7, FBP1, GPR160, ABO, CHAD, FAM174B, RAP1GAP, ST3GAL4, ASRGL1, SLC44A4, NIPAL3, LXN, S100A13, RASD1, SPTSSB, VAMP8, C1orf116, SLC39A8, RNASET2, NDUFC2-KCTD14, NFIB, TIMP1, CBR3, DHRSX, GPCPD1, FKBP2, TNFSF13, SNRPN, RNF128, IL20RA, RNF144B, RORC, GRHL1, NAAA, LCN2, NECTIN2, TM7SF2, PHGDH, TMPRSS5, NECTIN4, ACADL, SLITRK6, SAA2-SAA4, SHANK2, PNPLA2, ZG16B, DMBT1, LIPH, ACP3, NUPR2, GPR108, GMDS, RNASE1, FMO5, PPDPF, GLYATL2, SH3BGRL2, GJB1, STXBP2, CCPG1, RAB4A, ATP1B1, TPD52, RABAC1, DAP, AK9, MYDGF, CRACR2A, BARX2, AQP3, SLC41A2, TRAK1, RNF130, P4HTM, NKX3-1, GPD1L, TFCP2L1, PDE8B, RASAL1, TNFRSF19, ACSL3, CRELD1, H2AC6, SLC37A1, ADI1, MANSC1, RARRES1, HEXB, KCTD14, SLC25A37, PPP1R9A, DEFB1, ELAPOR1, FXYD3, TMEM208, PNKD, CD164L2, SEC62, XBP1, TMPRSS2, PHB1, PKP4, DMRTA1, PGAP3, STX19, GJC3, WNK2, CCL28, GALNT3, CREB3L4, PLEKHB1, ALDH1L1, TLE2, NEDD4L, PDGFC, KRT19, MIEN1, SOX10, CYP4X1, KIT, INPP5J, ENPP5, WWC1, FCGRT, CHPT1, ALDH18A1, HSBP1L1, SYBU, SH2D4A, CANT1, DLG3, CLU, FUT3, KLHDC9, RASEF, NANS, GRAMD2B, NDRG2, TFF1, GNAS, PDK4, RAP1GAP2, EPCAM, AIF1L, AFDN, CXCL1, CPD, CRB3, VSIG2, MPZL2, KCNK5, CHID1, SLC6A14, C1orf115, MAOA, FOXC1, KDELR3, GFUS, EPS8L2, OAZ3, ALDH1A3, TMED2, SIPA1, CD164, ALG14, ENPP4, EPB41L5, TMEM178A, MSMB, DERL3, TTC9, CP, PLPP2, MFSD1, MYH14, STYK1, SMCO4, AMY1A, S100A14, MCEE, MTUS2, DET1, MYO5C, PADI2, CAPN8, CYB561, MPC1, SH3BP4, CX3CL1, ACP2, CGN, SELENOP, CFTR, CYP39A1, CLDN8, SLPI, KCNQ1, LRP5, DPP4, FAXDC2, TCEAL2, AZGP1, SPX, SEZ6L2, CYP2J2, ARHGEF37, FDFT1, SERPINA1, GLRX, SLC28A3, SHC2, SELENOM, SYVN1, PDE11A, DDRGK1, TACSTD2, TRPV6, TRIM2, RNF39, BICDL2, AKR1A1, WIPI1, FUT2, PRSS22, ARFGEF3, LMF1, NXPE4, PARM1, GCNT3, DUSP23, PI3, SH3YL1, YIPF2, DDAH1, GALNT7, DPM2, TMC4, CXCL2, EIF4EBP3, SFRP1, SGSM3, GALE, LPO, TOX3, PEG3, PCDH1, AUH, CRELD2, TM4SF1, ACADVL, CRISP3, RHOV, TMEM125, ANXA3, CDH1, INSR, HDDC3, YIPF3, SEL1L3, CRISP2, ALDH6A1, STATH, KCNN4, STARD10, SVOPL, GATM, F3, CRYM, SLC26A2, JTB, EHF, NHERF2, LRPAP1, PPP1R16A, SERINC2, NEIL1, RALGAPA2, ABHD10, ATP1A1, ITPR2, CADM1, TFF3, AGFG2, CRIP2, CADPS2, MLPH, CXCL6, CD14, CHKA, BSPRY, GABRP, EFNA1, ERBB3, TGM5, CLDN7, PLAAT4, PRDX4, GPT2, S100A1, FKBP11, MGLL, TMEM87A, SMPDL3B, SORBS2, PRSS8, GMPR, ICA1, DPP7, DCXR, SLC5A1, NCOA7, MGST1, TMEM205, LMAN1L, ANKRD35, PLCB4, ITPRID2, PIP, ITGB8, TMEM45A, SLC31A2, DNALI1, HOOK2, MUC15, PCCA, COBL, CHST9, PERP, DEPTOR, CPEB3, ERN2, ALCAM, P2RX4, ST6GAL1, PEX7, TPD52L1, LDOC1, APCDD1L, CRYAB, NPDC1, GIPC2, PAIP2B, ERRFI1, ARMCX3, EPS8L1, TC2N, ATP6V0E2, CEACAM6, SYNGR1, TMPRSS11E, MYZAP, CCNQ, MGP, LGALS3BP, ST6GALNAC1, LRG1, SAA1, SYNGR2, CNPY2, BPIFB2, REEP6, BPIFB1, GGTA1, LMO7, MAGIX, DHRS7B, TMED9, TEX9, RNASE4, PROM1, BEX5, GNPTG, SORT1, CHI3L1, GALNT5, ASAH1, TENT5A, TNFRSF11A, CXCL8, GOLM1, ERBB2, MDK, ALDH9A1, KLC4, LTF, FDCSP, HDLBP, H1-0, FMO2, CASZ1, CD24, ASS1, SMIM1, TMEM59, SCGB2A1, SCGB3A1, PTPRF, RNPC3, RRBP1, TSPAN6, NEBL, PIGR, ARHGAP8, FOLR1, PLPP5, GRHL2, TMEM219, LRIG3, MB, CXCL17, CDC50B, SAT1, AGR2, ARHGAP18, GRB7, PPM1H, CYB5R2, PPP1R1B, TESC, PYCR1, SDC4, TRAF4, NUPR1, GULP1, ANKRD36, NOSTRIN, CLDN3, CCDC149, HMGCS2, BEX2, ASAP3, LAMP2, MUC5B, KRTCAP3, WFDC2, RTN2, LURAP1L, ELF3, SEC11C, NCALD, TM9SF3, RTN3, SLC2A10, TCEA3, PDZK1IP1, ANK3, STK39, RAB17, GPRC5A, RBM47, MMP7, B3GNT3, KRT8, SH3RF1, LRRC26, CMPK1, EPHX1, PAM, PATZ1, PLEKHS1, ANKRD36B, PODXL, TF, CHI3L2, SPATA18, AGR3, MAP7, FAAH2, C9orf152, BTC, PDXDC1, BACE2

Column: pcbi.1009228.s007.xlsx-HNSCC_ALL_exceptLN-X19; pcbi.1009228.s007.xlsx-X19-Unnamed_0
Genes (1204): RFX5, HNMT, C1QB, GCHFR, BMF, SELPLG, NUDT16, NEK6, HGF, NRP1, APMAP, FCHO2, CD302, LACTB, RAPGEF1, COTL1, GIMAP2, GATM, SNX2, APOBR, FCGR2B, IRAG2, MERTK, MFSD1, DOCK11, GMIP, RNF149, ALOX5AP, ARHGDIB, CD101, MYO1F, CLEC5A, EPSTI1, NRP2, VAT1, GABARAP, TLR1, RAB8A, NFKBID, APOC2, PBX3, FBXL15, HLA-DQB2, CLEC12A, PAPSS2, CD68, MTHFD2, SNX10, SLC46A3, SIGLEC1, RILPL2, MS4A4A, P2RY11, FUCA1, ATP6V0D1, CX3CR1, CYRIB, CD1B, SLC17A9, MCTP1, MYO9B, C19orf38, CSF2RB, SH3KBP1, GCA, ZNF385A, SLC16A10, SIRPB1, ARHGAP25, FKBP15, ARAP1, FNDC3A, SLC39A11, LILRA5, PLBD1, CMTM3, ALCAM, POU2F2, AIF1, CTBS, ARPC4, TSPAN15, SMAP2, VASP, ANG, GPR108, OSM, ATP6V1F, TMEM35B, GASK1B, CCL4L1, TIPE2, TMEM273, KBTBD8, TNFSF13B, PMP22, RNASE2, RNF166, CD48, NUCB1, SGK1, HEXA, ENPP4, CLEC4G, PLAUR, SCAMP2, CD53, BIN2, TRPM2, EDEM1, ARHGAP27, SERPINA1, SLC8A1, ALOX5, AVPI1, ACSL1, CFD, TMEM176B, BCAT1, PLBD2, GAPT, OTULINL, WASHC2C, SLAMF8, CORO1B, RAB20, DENND1A, TAGAP, BMP2K, CD180, INSIG2, SCP2, TREM1, FES, OSBPL11, RNASET2, HSD17B11, LY86, BEX4, NAMPT, ADAM28, FCER1G, CREG1, TNFRSF14, SAMD9L, MICAL1, SIRPA, GBP5, LILRB5, ENG, CD1D, KCNMA1, PTPN22, GNAI2, ARMCX1, PDE4A, CLEC11A, HLA-DRA, GPNMB, CLEC10A, PRKCD, CCL24, MPC1, VASH1, CMTM7, COMMD9, RAB4B, CYTH1, DRAM2, SUSD6, AP1B1, DNASE2, TLR2, PCYOX1L, DENND1B, SNTB1, PLA2G15, MITF, MEF2C, DDAH2, FXYD5, CEBPB, MMP9, EFHD2, GZF1, GIT2, HLA-DPA1, MAFB, CLDN23, LIMK1, ARPIN-AP3S2, CYB561D2, ADPRH, ARID5A, CASP1, IRAK3, CTSB, RB1, PLD3, GPX3, SHTN1, GNPDA1, CD74, BLOC1S1, P2RY6, ARL6IP5, PRKACB, SOAT1, BTK, GNG10, CCR2, PPP6R1, ACTR2, LITAF, CHI3L1, SIGLEC9, CELF2, MIF4GD, PRR13, TREX1, ACP5, HPS5, CNDP2, ANXA11, ZMIZ1, GRB2, PTPN6, IFNGR2, DOCK2, IL1B, RAB5A, C1QA, ANPEP, SHKBP1, SH2D3C, CLEC2B, CCRL2, RNH1, NAIP, HAAO, SFXN3, TMEM9B, RILP, CD52, CYTIP, HAGHL, TCN2, APLP2, CPVL, MFNG, CASP5, SDC3, SATB1, RHOG, SLC49A3, AP1M1, NPC2, ETS2, ZFYVE26, HLA-DQB1, CSF1R, SH3BP2, CXCL10, DNAJC4, RTN1, TGFBI, SPI1, ARRB2, STARD8, SEMA4D, CYRIA, PLEKHO1, CRYL1, EMILIN2, VAMP8, HRH2, EBI3, IL18BP, NFKBIE, YWHAH, CPM, SEC14L1, RASGEF1B, RUFY4, IGFLR1, PLEK, ANTXR2, LILRB2, HLA-DOA, VCAN, VSIG4, BCKDK, CFP, BEST1, HPGDS, GLIPR2, RASSF4, STK38L, GLA, IGSF6, HSD3B7, IL2RA, COMT, DPP7, CD164, PIK3R5, ETV3, PECAM1, GRINA, GPX1, EMB, MYD88, LPL, PLAU, RNF135, GIMAP4, MAP2K1, LILRA6, ARHGAP22, ARHGAP31, ITGAM, POLD4, TOM1, DYRK4, SLC2A3, CARD16, LAIR1, TMEM150A, ARRB1, TET2, MARCKS, PLEKHB2, UBL3, SNAI1, GLB1, TYMP, NEU1, IL10RA, YIF1B, IFFO1, WDR7, TEC, SAT1, ATP6V1B2, FGD2, SIL1, STX11, TMEM51, GNPTG, GPRIN3, P2RY13, WARS1, RHBDF2, BST1, AMPD2, VIM, NAAA, LIMD2, CD300LF, CCL4L2, CYBB, NUBP1, PSD4, CSK, GNA13, CXCL16, C17orf107, GLIPR1, TNFSF12, SNAI3, S100B, NUDT3, PARVG, FLVCR2, CTSL, NIPSNAP3A, PKN1, PTPN18, TGM2, FABP4, MARCO, MNDA, FYB1, PYCARD, GIMAP6, DAPK1, NFAM1, TRPV2, PARVB, HIPK1, RHOQ, VMO1, GM2A, PDE4B, TGFBR1, ICOSLG, CD1E, HMOX1, RTN3, HBEGF, HLA-DQA1, CLEC4A, RASSF3, CERKL, ST3GAL6, RELT, TNS3, PHTF2, PTPRC, CMKLR1, SKAP2, GAB3, TRIM36, PLCG2, VAMP3, ARHGAP9, VNN1, SLA, SIDT2, TRABD, HVCN1, IL16, CTNS, FPR3, SCIMP, HLA-G, SELL, TMEM144, ARHGAP15, GLRX, TUBA1A, ACP2, CCL3, ST14, PSTPIP1, ELOVL1, EPB41L3, SLC27A3, RBM47, WBP2, TIMP2, RALA, SLC11A2, IL2RG, DAGLB, CD163L1, MGAT1, CNPY3, ICAM2, RGS18, PPT1, SLC2A5, SDCBP, CYSLTR1, DCPH1, PPP1R11, TTC7A, SLC66A2, PRKAG2, TFEC, SLC25A19, RAP2A, TPM3, TMED5, HPS1, DCK, PTGER4, TPCN1, SAT2, RUNX1, CLEC7A, S100A8, GRN, C5AR1, PLTP, CXCL2, GAB2, S100A9, CXCL8, CCR1, CORO1A, GLMP, NME8, MAX, SLC36A1, GNA15, CSF2RA, TSPAN4, MILR1, FMNL1, SLC66A3, RHOA, ARHGEF6, NR4A2, GBGT1, CEPT1, PARP12, MEI1, KCTD12, APOL4, NECAP2, SGPL1, TLR5, TFPT, MMP19, MAPKAPK3, CD93, IFI30, ADPGK, BHLHE40, HSD17B14, DELE1, SLC6A6, ALDH2, NAGPA, DOK2, TM9SF2, CD84, LILRA2, CYFIP1, FGR, FMNL3, CD86, RGS19, SYK, ADORA3, MAP3K1, C9orf72, MGST2, FAR1, SQOR, DENND3, CD58, MCOLN2, BCL2A1, CCND3, DEF6, B3GNT5, KCNAB2, PLEKHA7, NCF4, PSAP, MS4A6A, DUSP3, KCNN4, CXCL3, PLXNC1, BLNK, MCOLN1, HLA-DQA2, NCKAP1L, MANBA, GPR34, FLI1, VNN2, CMTM6, SRGN, M6PR, GIMAP8, COLEC12, SLC8B1, TASL, SLC40A1, MS4A14, CTSS, CHN2, CBFB, THBD, VOPP1, NR1H3, CTSA, MTMR14, NR4A3, CTSD, C1orf162, IGSF21, ATF5, ETV6, PPP1R18, UBXN11, PEPD, SH2B3, GMFG, NABP1, RASSF5, RNASEK, SERPINB1, VSIR, EML4, AXL, ARL4C, GOLGA8S, ELMO1, SLC1A3, OSBPL3, ITPR2, MAP3K11, LILRB4, PRCP, SLCO2B1, FCGR2A, MCL1, CREBL2, S100A11, SPG21, ABR, PLCB2, DOK3, ITGAX, PSEN1, TAMALIN, RIPK2, SOCS3, SNX6, APOC1, TREM2, EVI2B, PDCD1LG2, FUCA2, ZFYVE16, ADGRE2, UBE2E2, DOCK5, CYP2S1, OLR1, LAMP2, PRMT9, KAT2B, ATP6AP2, TWF2, LDLRAD4, AP2S1, NAGA, ITGB2, ZYX, PILRA, C6orf120, GUSB, P2RX4, ANXA5, UNC119, UCP2, MGAT4A, NINJ1, P2RX7, APBB3, EMP3, RAP1A, RCBTB2, RAC2, A2M, LSP1, SULT1A1, BLVRA, ACAA1, SMCO4, PTPN1, CCDC88A, VPS11, PALD1, NCEH1, THEMIS2, CD1A, DOK1, SLC25A24, ATP6AP1, SLC43A3, RHOT1, RNF13, ACVRL1, SIGLEC14, COMMD10, COLGALT1, TBC1D12, PLXDC2, GIMAP1, DRAM1, IL3RA, ITGA5, C1orf54, MS4A7, SYNJ1, DPYD, CSGALNACT2, RANBP9, NCSTN, ENPP2, CYSLTR2, SLC7A7, STAB1, JAK2, FUOM, PTGS1, LAT2, CA11, CKLF, TNFAIP8, GPSM3, STXBP2, PHACTR1, SEMA4A, SPP1, IRF8, MKNK1, LAMTOR2, CD37, ADAM9, SH3BGRL3, MAPRE1, RAB32, CARD9, VAV1, HLA-DRB5, CEP170, ARPC3, HAVCR2, HERC3, NLRC4, TFRC, LAMTOR1, CD63, GPR183, APOE, HEXB, PACSIN2, NOD2, PLIN2, LSM10, GPR141, INSIG1, LHFPL2, SLC16A3, BACC1, ZNF85, ITSN2, LRRC8C, PIK3CG, IL4I1, HLA-DMB, SH3PXD2B, MPP1, TPP1, GAA, RGS2, FCN1, RNF130, RUBCNL, RBPJ, INPP5D, SEPTIN6, ARSB, DHRS9, GAL3ST4, UNC93B1, SLC15A3, LOXL3, SDSL, MAP3K8, MEF2A, TRAPPC5, CD72, SAMSN1, CLEC4D, KYNU, SAMHD1, NHLRC3, CALHM6, CAPG, IL10RB, SLC43A2, CORO1C, KCNMB1, GNS, PSME2, FCGR3A, OLFML2B, LCP1, CEBPA, EFR3A, PHETA1, ACER3, CAP1, ARMCX6, GFRA2, TBXAS1, NADK, FAM78A, EDEM2, EVI2A, FNIP2, ATP6V0B, P2RY14, OTUD1, ADAMDEC1, PLA2G7, SIGLEC7, ACE, FOXN3, CSTB, ATOSB, CBL, CAPZB, SGPP1, APH1B, GPCPD1, SLC29A3, MVP, BNIP3L, FCHSD2, MATK, ARHGEF10L, TSPAN32, EAF2, NECTIN2, MOB1A, MSR1, IDH1, ATP6V0A1, FTCDNL1, PLSCR1, LPAR5, WDFY4, CCL3L3, MYO1G, GBA1, PRAM1, AQP9, CCL8, ST6GAL1, GK, PLEKHO2, TOMM40L, HCK, OSCAR, SLX1B, CAT, HLA-DMA, ABCC3, TMEM176A, ZEB2, SH3TC1, NCF1, LTA4H, CYBA, PSMB10, AOAH, CAPZA2, PTPRO, GPR35, CYBC1, STX6, MPEG1, TOR2A, RAB8B, SLC17A5, TTC38, FCGR3B, GAS2L3, ADAMTSL4, PREX1, RIN3, TNFSF13, SMIM29, ACOT9, CXCR4, CYB5R4, WAS, FAR2, DHRSX, CALHM2, AMPD3, CTSH, PTK2B, DBNDD2, CD14, LILRA1, NANS, TTYH2, INPP4A, CD4, CASP9, LAP3, CCL4, PTPRE, CST6, LYZ, RAB5C, WIPF1, LYN, AKIRIN2, HLX, ATP6V0E1, MACROH2A1, CCSAP, LGALS9, MLX, PIK3AP1, LGALS2, G0S2, LIMS3, MPV17, TPK1, COXFA4L3, C2, ZNF331, GSTO1, SRGAP2C, ANKRD44, NAGK, FPR1, SCPEP1, TLR4, CD163, SDCCAG8, CD80, LIPA, ARHGAP30, PTAFR, CD83, STK40, OS9, IFIT2, NMI, TSPO, SLC11A1, CLIC2, HK3, GALM, ADCY7, BTN2A2, GPX4, CD81, CCL3L1, TCIRG1, ARF3, HLA-DPB1, SLC41A2, FCGR2C, CSF3R, GALC, SH3BP5, CHRNE, ATP6V0C, TDRD6, HCST, TBC1D22A, LTC4S, PLD4, ICAM1, ADA2, AP1S2, ABHD12, LGALS1, ADAM8, UBE2J1, RIPOR1, TNFSF12-TNFSF13, F13A1, NCOA4, LILRA3, RNF144B, GPR84, APBB1IP, CORO7, SNX20, LRMDA, MCEMP1, SUSD1, JAML, RASGRP3, PRKCB, GBP2, MMP12, KMO, SOD2, RNASE6, IL13RA1, SLC39A8, HLA-DOB, PNPLA6, DMXL2, FN1, ANKRD22, IRF5, RAP2B, GSN, FOLR2, ITGA4, UBE2W, DOCK8, QKI, ETV5, CEACAM4, ASGR1, PTGS2, ST8SIA4, HPS3, CIITA, PGD, SNX8, TUBA1B, SIRAL1, P2RY8, SLC31A2, MRC1, STAC, GIMAP5, HLA-DRB1, LGMN, ATG3, SIGLEC10, CYSTM1, GLUL, ACAA2, ATG7, LILRB3, CREM, BANK1, PAK1, VAMP5, CD69, SIGLEC5, EXOC6, ZNF710, C1QC, ADAP2, AP2A2, PNRC1, TNFAIP2, PLB1, DOCK4, AMDHD2, OSTF1, VPS35, CISH, CCR5, DSE, CASS4, TIFAB, LILRB1, NPC1, GPR132, TYROBP, FIG4, IL1RN, MXD1, CTSC, CHST11, ABI3, PIK3R6, GGTA1, FBP1, RASSF2, DNM2, CLN3, MARCHF2, MAN2B1, S1PR4, ACSF2, LPXN, TTYH3, DAB2, LST1, NLRP3, ASAP1, ARHGAP4, DCUN1D3, SUPT4H1, LAPTM5, CD33, CD300A, SLC12A7, SERPING1, PRSS36, ZNF267, NCF2, GPR137B, TMEM37, ABCG1, QPCT, PADI2, SERPINB9, PTPN7, SASH3, CIB1, AKR1B1, FERMT3, RCSD1, LYSMD2, CAMK1, METRNL, RGS10, CIAO2A, TNFRSF11A, C3AR1, DNMT1, RGS1, DOCK10, RGL1, ATP8B4, TMEM86A, ITGB7, TGOLN2, QSOX1, RAB31, UPP1, TLR8, THAP2, ARHGEF40, DPYSL2, KCNJ2, CST3, PEA15, HSPA6, ARL8B, SETDB2, SEL1L3, GDI2, PKIB, B3GNT7, AKR1A1, HHEX, ASAH1, CLEC4E, GNGT2, FCGRT, KLF4, FCGR1A, IFNGR1, S100A4, ARHGAP18, CXCL1, TNFRSF1B, LRRC25, CD200R1, RNASE1, PTTG1IP, STAT1, FTL, GSAP, FGD3, RPS6KA1, S1PR2, C18orf32, LY96, STX7, CD300C, CLEC6A, TK2, SNX30, SYNGR2, CCL18, FGL2, DBNL, HSD11B1, CPED1, DUSP2, DPEP2, PRKAR2B, NPL, HCLS1, ABCA1, LIMS1, CASP4, PICALM, PPM1M, GBP1, ARPC5, MARCHF1, GNAQ, OGFRL1, SLC38A6, TM6SF1, MFSD12, CD300LB, OSGEP, CD1C, SORT1, LPAR6, SPCS3, STX4, CD40, LCP2, SDS, PLXND1, RCBTB1, OLFML3, FCER1A, CCL13, MOSPD2, VWA5A, SH3BGRL, SPPL2A, CYTH4, SCO2, LRP1, ARPC1B, IDH2, MOB3B, OAS1, FABP3, UNC13D, SLX1A, CXCL9
